Source: Rummagene, which extracts columns of genes from supplementary tables. Genes are given as human symbols even where the study used another organism, and not in the table's order.

Genes (9): ATG5, EIF5A2, GNA13, HOXA1, HOXA13, NT5E, PRRT2, SIX1, VANGL1
Column: biol-2022-0017.nxml--Target
Caption: invasion, the dysregulation of miR-30b expression leads to the uncontrolled development of tumor cells (**Table 1**)  The regulation of miR-30b on cancer developmentCthrc1ATG5HOXA1HOXA13NT5EPRRT2KITENINSIX1SnailEIF5A2Drelin-1GNA13

Paper: PMC8886600
